Paper: PMC7073017
Source: Rummagene, which extracts columns of genes from supplementary tables. Genes are given as human symbols even where the study used another organism, and not in the table's order.

Column: 12863_2020_836_MOESM2_ESM.xls-Supplementary_Table_S1-Table_S1_The_target_genes_of_miR-34a_were_predicted_with_TargetScan
Caption: and five hundred forty-seven targets were predicted with TargetScan and miRDB, respectively (Supplementary Tables S**1**)  Additional file 2: Supplementary Table S1. miR-34a target genes predicted using TargetScan. Supplementary Table S2. miR-34a target genes predicted using miRDB. Supplementary Table S3. miR-34a target genes predicted both by TargetScan and miRDB. Supplementary Table S4. The sequences of small interfering RNAs (siRNAs) specifically targeting ACSL4. Supplementary Table S5. Primers used for luciferase reporter assay. Supplementary Table S6. Primers used for real-time quantitative PCR
Genes (744): FLOT2, CDC37, TGIF2, RAB11FIP4, POFUT4, PPP2R3A, NRN1, FRK, C6orf120, KCNK3, GK5, OSGIN2, MTCL1, SMTNL2, XYLT1, KIAA1210, LIMD2, KLF7, GPR26, CPLX2, RALGPS1, RAP1GAP, GMNC, CREB5, PHF19, SCN2B, INPP5K, SEC16A, ABR, GABRB1, ZMYM4, SGTA, PEAK1, ANP32B, CASP2, INA, LCMT2, TMEM25, AXL, C3orf70, KCNN3, PIP4P2, SEPTIN3, RET, SYT9, GNAO1, AHCYL2, PCDH1, METAP1, SGSM2, NR4A2, SAR1A, CDK6, DOCK3, SURF4, RNF213, PDCD4, RWDD1, VTI1B, GFRA1, ARHGAP44, GRHPR, PER2, DGKH, NOTCH1, CERS6, ZNF282, GDAP1L1, PAN3, TFCP2L1, GPR85, HOXA13, ZIC5, RAP1GDS1, SLC30A3, CLOCK, GPX8, TMEM200B, RFX3, MLEC, DBNL, SPEN, TBC1D25, RIC8B, TSN, DLL1, CRHR1, FAT3, MRPL52, AREG, TMEM164, MON2, ACVRL1, DMWD, FXYD2, MAP2K1, ARMC7, MINAR1, FGD6, G3BP1, PGAP2, HPX, STK38L, SGPP1, ATXN7L1, SOCS4, PKIA, NMT2, ATP1A2, KCND3, GIGYF1, EEA1, TMEFF1, ZNF644, CCNE2, MCFD2, ST8SIA3, ISY1-RAB43, BAZ2A, INO80, GPR158, GPR12, TP73, WASF1, MLLT3, GABBR2, DOK6, PLAG1, GORASP2, DHRS13, ZNF423, ATG9A, CNTNAP1, ZCCHC17, GAS1, CR2, SATB2, ZDHHC23, ARID4A, SEMA4F, ZNF304, MCIDAS, CRTC1, MGAT5B, CDH4, NOTCH2, SLC5A3, ERGIC1, SOX4, PEG10, PPP3R1, AFF4, DAGLA, GLCE, F2RL2, TMED8, TMEM184B, SLC4A5, CAMK4, NSD1, ARID4B, LMTK3, LIN28A, SNX12, ZSCAN29, PEX5L, FNDC8, UNC13C, LIN54, RDH11, DIXDC1, CACNB3, SPRN, FOSL1, LYPLAL1, PTPRM, PDGFRA, DCAF11, CAMSAP1, TMUB2, TOM1, ORAI3, PPP1R11, SHKBP1, CREBRF, MYRIP, YTHDC1, TRIM13, TMEM97, SIDT2, ADAT2, ASB1, BRPF3, RTN4RL1, IL6R, TASOR, PAOX, RSPO4, ARHGAP26, GATAD2B, WSCD2, NECTIN1, JAG1, HS2ST1, HMGB1, SPRY1, PDE4B, NABP1, TMOD2, SEH1L, KITLG, LZTS3, KDM7A, C1QL3, PTPRD, ESYT3, MAGT1, CDKN1C, PIP5K1A, POU2F1, HSPA1B, SLCO3A1, KLC2, USP24, HSBP1, FUT9, PITPNC1, RTTN, ZNF275, PPM1A, SNTB2, ZC3H4, PITPNM2, PURB, SLC38A12, MTMR9, TMEM52B, ADAM11, ATOH1, SBK1, SRR, GAB1, RALGDS, RTF1, BCL2, ATXN7, UHRF2, ERC1, RHOV, ADGRL1, UCK2, OTUD7A, SVOP, ASPHD2, CFAP418, RAE1, DPYSL4, EMC3, PTPN4, HYCC2, KCNQ3, LGR4, NRXN2, OXSR1, CELF3, PDSS1, CTDSPL, CTDSP2, SVIP, PACS1, SNAP25, XPO5, SEMA5B, POGZ, SDHC, FKBP9, STRN3, ANK2, KREMEN1, FAT2, RNF44, ATG4B, ADO, ZNF579, TMEM134, CORO1C, GALNT7, AGO4, PKP4, LGI1, CDC25A, SIX3, THSD4, MRPL3, JMJD1C, IQGAP3, SHOC2, INHBB, POU3F3, NDC1, WAC, ZDHHC17, TRANK1, RAB21, MAP4K4, RNF152, SERPINF2, NAPEPLD, COL12A1, MET, TBC1D13, DNAJC24, PLA2G15, CCDC88A, B4GALT2, CHD1, TCF12, PDE3A, CBFB, ITSN1, MYADM, RELN, SIPA1, SYVN1, FOXN3, TBL1XR1, MRAS, CACNB1, GNAQ, LMBR1L, AMER1, ZNF207, CTRC, RRAGC, NPNT, TRIM44, E2F5, CACNA2D1, POLR3H, FAM76A, TMEM216, VPS37B, TGFBRAP1, SNX15, AGTRAP, MYCN, VAT1, PARP15, IGSF1, CAPN6, POMGNT1, PREB, SLC44A2, CCDC85A, PPM1L, GMFB, RBCK1, CHMP7, NAV3, SPCS2, PARP8, IPO11, EML5, AIDA, SCML2, SCN1A, TMEM255A, TENT5A, FOXG1, SIDT1, TRIM41, RANBP10, LDHA, TRARG1, SNX30, DGKZ, MGAT4A, NOS1AP, SLC7A2, SYT1, ALDOA, EPN2, TM7SF3, ACOT11, ARSJ, DSEL, CPD, ONECUT2, GLRA3, WTAP, DAB2IP, RALGPS2, ARPC4-TTLL3, FOXP2, PGM1, JCAD, COPS7B, HECW2, ADD2, CD47, MARCHF8, MAP3K7CL, KLF4, TANC2, CACNA1E, USF1, RRAS, SEMA4C, CSNK1G1, RGS7BP, LHX9, BCL9L, POFUT1, GREM2, SAMD12, TBC1D30, SDK2, SPOUT1, GRID1, RARB, FNDC3B, THAP1, SLC7A6, MBD6, FOXN2, AAGAB, PLCG1, STAC2, SHE, PLEKHH2, FOXP1, ADGRG2, MIDEAS, NEUROD2, SLC27A4, TMEM250, CALCR, PPP4R2, CAPN5, CREB3L1, NEDD4L, NRIP3, PALLD, SEMA4B, PPP1R10, ZNF641, TMEM126B, EMX1, OTUD3, FAM167A, RALY, LOXL3, SMIM30, ESRRA, RRAGD, CNTD1, RNF34, ERN1, TFDP2, MSL2, LONRF3, GRM7, DCP1A, IGFBP3, ORMDL3, TM9SF3, ATMIN, GHDC, TNRC6B, NEK9, ADCY5, TAF4B, MPPED2, PRPF38B, FRMD4A, FBXO10, HCN3, DCX, BRINP1, KIAA1217, E2F3, YY1, PEA15, LMAN2L, ZFHX4, SHANK3, VPS37A, TRAFD1, MDM4, ZDHHC16, PGRMC2, MAP1A, STX17, CDS2, FKBP1B, ARHGAP1, LRRC7, PCNX1, PSD3, C2CD4A, LRRTM2, RORA, MCTP1, BNC2, MYH9, MAZ, MIGA2, JPH3, TTC19, CCND1, MSANTD3-TMEFF1, VCL, SPRED1, DAAM1, KCTD16, MYO18A, PGAP4, PDE7A, TAF5, DGKI, UBN2, HNRNPA1, RAB4A, SNAP29, SHISA7, ARPIN-AP3S2, PTCHD1, NCEH1, CALN1, RGMB, GPR22, G6PC3, BCL11B, RCAN1, NUMBL, ADK, PRRG3, CSMD1, CLCN3, AGAP2, EHD4, PDE7B, TRIM67, IRF2BP2, TNKS, GPC6, HTR2C, LMAN1, THTPA, PDXK, HNF4G, DMAC2L, CADM4, RAB43, SLC23A3, RASGRP4, STX1A, AMER2, ADAM22, TRPM3, ABTB3, LMNB2, NDST1, TPD52, CERS4, NETO1, KCNH7, CSF1R, GABRA3, ROCK1, GOLPH3L, NFE2L1, SLC6A17, GRAP2, SYNJ1, USP31, BMP3, SERPINE1, CDIP1, SPRY3, ATXN7L3, SLC6A1, UBP1, SATB1, PDK3, PPARGC1B, LHX2, WDR37, FAT4, DNAJC16, DCAF7, SPTBN2, CACNA2D2, SRPRA, AFF3, NAV1, ZBTB46, MLLT1, HDAC1, APH1A, DNAJB1, CBFA2T3, LEF1, CNTN2, PAX5, ALCAM, CNOT6, HOOK3, ACBD3, PLOD1, WDR91, EVI5L, GRIN2B, HCFC2, VAMP2, LPAR2, MTUS1, FRMD5, SLC2A13, TSPAN14, FOXJ2, FBXO41, TSLIG2, FOSB, AP1B1, FAM81A, PPP6C, WNT1, TSPAN18, ITGB8, FAM133A, ELL2, BMP8B, ARPP19, ACTR1A, UQCC6, ADAM10, MYOCD, CNTNAP2, ATXN7L3B, MFSD6, ERP44, VPS4A, ANKRD52, CHST12, CES4A, THRA, ZC3H12B, LRRC55, ZER1, SZRD1, SLC12A2, TOX, KMT2D, FUT8, DDX17, KLHDC8A, DORIP1, PAG1, MAPT, HK1, DIPK2A, B3GAT1, CTNND1, GCH1, PRKD1, FAM131B, RIMS3, TNPO3, CASTOR2, PGF, GSG1, UBE2G1, ZNF281, ABRAXAS2, PARD6B, ADIPOR2, TMEM109, PPFIA1, WHAMM, CPEB2, ACSL1, QNG1, ANKS1A, PNOC, TNRC18, MTA2, PPP1R16B, LYSET, TTPAL, PRKACB, EVX2, CTTNBP2NL, SMAD4, PROX1, SLC25A27, CACNG2, TOB2, ACVR2B, ELMOD1, SLC2A4RG, NAA50, IKZF1, ZNF593, RGS17, C22orf23, KIAA0753, UNC45A, ANK3, ZBTB20, PODXL, DRC7, SMIM15, SLC8A1, MMAB, SP2, RPS6KL1, ACSL4, SUPT6H, SLC4A7, CUEDC1, FBXO30, LRRC40, HNF4A, MPP2, GRHL2, ASIC2, CYB561D1, GALNT10, TBCK, TANGO2, BCL2L13, CNOT6L, CA7, GNAI2, NCOA1, AP3S2, CTNND2, VWA5B2, RPS6KA4, TMCC3, ARHGAP36, FAM117B, JADE2

Column: 12863_2020_836_MOESM2_ESM.xls-Supplementary_Table_S2-Unnamed_3
Genes (538): SGSM2, DNMBP, TEX264, NFRKB, EMC1, DPYSL4, RHOBTB3, HK1, TMEM273, FAM120AOS, SLC26A9, LOXL3, RNF41, LHFPL2, PLCB1, PKIA, IER5L, DCX, AKAP6, MON2, SYT1, NUP43, EME1, SAR1A, LRRTM2, NDOR1, ZHX2, VCL, FXYD6-FXYD2, RANBP10, TPCN2, SIDT2, ZER1, SLC2A13, GAB1, ARHGAP1, ETV6, PGM1, FUT9, MAP3K14, ABTB3, CNTNAP1, ARHGEF33, INA, EVI5L, ZNF324, SEMA4B, ASXL2, CELF3, TMEM255A, KIAA0825, THRA, FN3KRP, UBQLN4, SMAD7, ALS2CL, CACNA1C, ACSL1, AMER1, LMAN1, ADGRL1, GPS2, CYREN, CBX3, SLC2A8, WDCP, TAF5, DHCR7, SMIM15, TSN, BTBD18, RAB11FIP2, SEMA4F, CERS6, STC1, TRIM41, PXDC1, TMOD2, PLOD1, PLXNA2, PIP5K1A, EI24, GMNC, FRK, KLF4, DDX17, KCNK3, MYRF, GOLPH3L, NCOR2, RRAS, ASPNAT, ACTR1A, NFAM1, MC2R, MIGA2, ADAMTS2, MRAS, SGPP1, PLET1, PREB, SZRD1, CDK6, FAM117B, FKBP1B, GALNT7, RASGRP4, LHPP, CTIF, PNOC, ERC1, CUEDC1, ALDH1L2, ZMYM4, FOXP1, NPTX1, MPP2, MLLT1, BBS1, AHCYL2, ZDHHC17, SNX12, SIX3, CSNK1G3, SLC4A7, MAP7D3, GRM7, METAP1, ARPP19, UCP3, AP3S2, CLIC5, FAM167A, CNOT6, POGZ, SDR9C7, RNASEL, FAM76A, MTCL2, AQP8, RPS6KA4, LRRC40, C1orf116, USF1, GPR158, CSF1R, NAV3, SHKBP1, TTC19, PLN, ABR, ATXN7, RPS6KL1, MAPK13, BCL2L13, ANK2, CHMP7, TRIM67, PACS1, PDE7B, B3GALNT1, ZCCHC17, LGR4, CACNB3, BAALC, JRK, ZDHHC15, GINS3, AXL, MARCKSL1, CHM, F2RL2, SLC25A27, LYPD8, AR, RASL12, JAG1, FBXO10, PPP2R5A, TOB2, CORO1C, MGAT4A, EPS15L1, C1orf159, NRIP3, PRKCQ, PKNOX1, NUP210, SIPA1, SLC44A2, DBNDD1, DNM1L, HPSE, MAP2K1, CPLX2, CHD1, SLC6A1, SNAI1, LPCAT1, SLC38A12, MAPT, PDE4B, CWC25, DMWD, ZBTB5, CLDN18, CAMTA1, TPD52, STX17, BMP3, CALHM1, CALCR, SLC6A17, ITSN1, POU6F1, MICAL3, TPPP, SNX15, GBP5, CBFA2T3, SATB2, DPH6, ZNF551, LETM1, ATMIN, ATG4B, P2RY14, DAAM2, SCN2B, LILRA1, MET, KDM5D, NFE2L1, SLCO3A1, RAB43, CACNA1E, DLL1, PPP1R16B, MAPK1IP1L, FGD6, FBXO41, TMEM164, ZNF304, SC5D, SVOP, TCF12, RTN4RL1, LRP4, PTGIS, PKP4, PFKM, DUSP8, JCAD, JPH1, CNTN2, RGS17, MYNN, TMCC3, TBC1D2B, AGTRAP, CNOT4, CRHR1, IKBKE, UCN2, GP5, RRAGC, SMCO1, MLLT3, CLOCK, TBL1XR1, DPP3, OR2H1, SH3PXD2A, SEMA4C, ATP6V1C1, DAPK2, TNFSF14, OLIG3, BRINP1, GMIP, SYT4, ITPR2, ZYG11B, MYADM, H6PD, MS4A2, STRN3, S1PR3, MDM4, CALCA, PRKCB, FAM131B, KLHDC3, PITPNC1, C22orf23, RAI14, MEX3C, LIMD2, DCAF7, PURG, STK38L, SSX5, E2F5, TP53INP2, LIMA1, NUMBL, SLC6A6, UBL4A, PTPRD, ERGIC1, MGAT5B, FLOT2, CR2, DAAM1, MTUS1, NDST1, ZMYND11, ZNF281, VAMP2, TMEM184B, DNAJC16, GMFB, BAZ2A, PPFIA1, IL2RB, FOXJ2, ASB4, WIPI2, SHISAL1, SH3PXD2B, FGF23, RNF216, ZFHX4, AP1S2, USP54, HTR2C, MYH9, ENAM, IRAK2, LZTS3, MARCKS, IGSF3, RAP1GDS1, B4GALT2, MYCN, NEDD9, CD99L2, NCDN, MAP1A, RNF144B, CPD, STAB2, CAPN6, GLIS2, NISCH, TMEM79, LRCH1, TPD52L3, ARID4B, FOXP3, PLAG1, LRRC7, DIXDC1, PLEKHM3, CBX2, PPP1R11, SCML2, BRPF3, RARG, LEF1, SRPRA, GATA3, ZSCAN9, PEA15, ASIC2, WASF1, TENT5A, FAT4, OAZ2, ADAM22, SLC39A9, SF3B3, KLRC4-KLRK1, ZNF644, SRC, FRMD4A, LRRC55, AK4, GLCE, ULBP2, UBP1, XPO5, ALDOA, TUBGCP3, LMAN2L, EML5, AK3, DAGLA, SACK1A, ADIPOR2, GREM2, PPARGC1B, RFX3, SPICE1, ALG13, TASOR, DGKZ, C6orf120, CCNE2, FRA10AC1, LDHA, TOM1, BCL6, KLRK1, ACBD3, KY, TNRC18, SATB1, CRY2, HSPA1B, MSL2, IQGAP3, AGO4, TMEM35A, RXFP1, CNOT6L, CNST, ZBTB9, HNF4A, RASSF6, KLHL3, USP31, VAT1, ATXN7L3, MBLAC1, LYST, PDGFRB, RET, RUSF1, ZNF641, FXYD2, CRTC1, SWAP70, PSMD5, CASP2, TMEM242, RRP1B, HPCAL4, TMEM109, CCL22, PPP1R14D, CTNND2, KCNAB2, LPO, TBC1D25, GRK6, ANKS1A, ARHGAP26, OLFML1, PDXK, TRIQK, NAV1, MAP4K4, SMURF1, ELMOD1, PTPN4, VPS37B, NECTIN1, SHISA7, PTPRM, NAPG, PIP4P2, SERPINF2, FCSK, SDK2, KIAA1217, BEST1, GPR156, ASTN1, AMOTL2, TRIM10, NOTCH1, PLA2G15, FBXO30, TANC2, SYNJ1, NETO1, FRMD5, OSGIN2, MMP25, KIT, ALCAM, PIK3R2, CLCN3, MTA2, B3GAT1, KRI1, COL12A1, IL6R, RIMS3, THBD, CA7, CTCFL, ZNF16, KITLG, ACAP3, ATXN1L, ADGRG2, CACHD1, ADO, PPP1R10, PRKAG1, PDGFRA, CPSF6, JAKMIP1, SYVN1, GPR17, SLX9, ISY1, SNX9, TGIF2, UHRF2, ACSL4, SUCO, HCN3, XYLT1, LPGAT1, ORAI3, SEC61A1, ASB1, LRRC46, DNM3, PPP2R3A, GABRA3, TSPAN11, GPC6, COL5A2, PODXL

Column: 12863_2020_836_MOESM2_ESM.xls-Supplementary_Table_S3-Table_S3_The_overlapped_target_genes_of_miR-34a_were_predicted_with_TargetScan_and_miRDB
Genes (297): FAT4, CNOT6L, SRPRA, FKBP1B, ZNF304, ZNF644, GABRA3, VPS37B, PTPRD, SNX15, GAB1, MTA2, DPYSL4, FBXO41, ASIC2, PTPN4, TMEM164, RRAGC, ORAI3, MAP2K1, TMEM255A, DAGLA, CR2, DIXDC1, PLAG1, PPP1R10, FOXP1, EML5, NAV3, ZDHHC17, COL12A1, CAPN6, RASGRP4, ZER1, TMOD2, LMAN2L, DMWD, RGS17, LRRC7, STX17, HTR2C, KLF4, RANBP10, ATXN7, MGAT5B, FRK, PPP2R3A, CACNB3, SIPA1, MAP1A, ITSN1, RAB43, GREM2, B3GAT1, SEMA4C, ADGRG2, SERPINF2, PLA2G15, ALCAM, BRINP1, ANKS1A, HSPA1B, TMEM109, TANC2, SVOP, TRIM41, PEA15, GALNT7, MET, SLC4A7, PGM1, MDM4, THRA, SLC6A1, KITLG, FAM167A, KCNK3, MPP2, PODXL, TOM1, ATXN7L3, BCL2L13, ERC1, NECTIN1, XPO5, SYNJ1, ADGRL1, SLC38A12, MON2, GOLPH3L, LGR4, CLOCK, SCML2, PDE4B, TPD52, GRM7, RIMS3, CNTNAP1, RET, PPARGC1B, MAPT, CELF3, NFE2L1, USP31, DNAJC16, DCX, SEMA4F, POGZ, SYVN1, AGTRAP, ADIPOR2, LRRC55, FXYD2, SLC6A17, TMCC3, MLLT1, RFX3, FBXO30, FGD6, ACBD3, ARHGAP1, TOB2, FRMD5, MLLT3, MAP4K4, ABTB3, CSF1R, CALCR, GPR158, VAT1, FBXO10, PDXK, SYT1, FAM76A, TMEM184B, CORO1C, ACSL1, ALDOA, FAM117B, SEMA4B, FLOT2, LOXL3, SATB1, TBL1XR1, ACSL4, SLC25A27, FAM131B, ACTR1A, ABR, ADO, SZRD1, ZNF281, DDX17, VCL, PNOC, PPP1R16B, CNOT6, MYH9, SCN2B, TAF5, TTC19, STRN3, CUEDC1, PTPRM, CHD1, TENT5A, ZCCHC17, MYADM, LIMD2, RTN4RL1, ZNF641, AP3S2, KIAA1217, SDK2, SEPTIN3, SGPP1, TRIM67, VAMP2, INA, ADAM22, CBFA2T3, HNF4A, PIP4P2, PIP5K1A, MSL2, ATG4B, BRPF3, SLC2A13, SATB2, CASP2, MRAS, TASOR, E2F5, EVI5L, DAAM1, TGIF2, CDK6, CRHR1, OSGIN2, PITPNC1, SIX3, ARPP19, B4GALT2, PPFIA1, TNRC18, SHISA7, RPS6KL1, DLL1, SAR1A, GPC6, BMP3, HCN3, XYLT1, ARID4B, CTNND2, PKP4, AGO4, NOTCH1, SHKBP1, MGAT4A, FUT9, FRMD4A, C22orf23, IL6R, BAZ2A, RAP1GDS1, ARHGAP26, NRIP3, AMER1, PDGFRA, USF1, RRAS, JCAD, TBC1D25, PPP1R11, NAV1, UBP1, LRRC40, CNTN2, ERGIC1, PKIA, ASB1, SLC44A2, NDST1, STK38L, SLCO3A1, HK1, DGKZ, GMNC, LRRTM2, CPD, LDHA, MTUS1, SGSM2, ANK2, ELMOD1, LEF1, METAP1, TSN, CCNE2, NETO1, TCF12, CLCN3, WASF1, MIGA2, DCAF7, CACNA1E, FOXJ2, SIDT2, F2RL2, C6orf120, GLCE, ZMYM4, UHRF2, CA7, CERS6, AHCYL2, CRTC1, AXL, PDE7B, LMAN1, ATMIN, PACS1, CHMP7, GMFB, NUMBL, SNX12, RPS6KA4, IQGAP3, JAG1, PLOD1, MYCN, PREB, LZTS3, CPLX2, SMIM15, ZFHX4
